Paper: PMC13553295 (part 2 of 2)
Source: Rummagene, which extracts columns of genes from supplementary tables. Genes are given as human symbols even where the study used another organism, and not in the table's order.

Column: 41588_2026_2714_MOESM3_ESM.xlsx-ST3_VIPER_2-VIPER_inferred_protein_activity_between_M_vs_M-_states_across_the_3_PDLs_inferred_from_Elayda_set
Genes (1815): AATF, ADNP, ADNP2, AEBP1, AEBP2, AFF1, AFF3, AFF4, AHCTF1, AHR, AIRE, AKNA, ALX1, ALX3, ALX4, ANKRD1, ANKRD30A, ANKZF1, APP, AR, ARGFX, ARHGAP35, ARID3A, ARID4A, ARNT, ARNT2, ARX, ASCL1, ASCL2, ASCL3, ASCL4, ASH1L, ASH2L, ATAD2, ATF1, ATF2, ATF3, ATF4, ATF5, ATF6, ATF6B, ATF7, ATOH1, ATOH7, ATOH8, BACH1, BACH2, BARHL1, BARHL2, BARX1, BARX2, BATF, BATF2, BATF3, BAZ1A, BAZ1B, BAZ2A, BAZ2B, BBX, BCL11A, BCL11B, BCL3, BCL6, BCL6B, BCLAF1, BHLHA15, BHLHA9, BHLHE22, BHLHE23, BHLHE40, BHLHE41, BLZF1, BMAL1, BMAL2, BMPR1A, BNC1, BNC2, BORCS8-MEF2B, BPTF, BRD8, BRPF1, BSX, BTAF1, BUD31, CAMTA1, CAPN15, CARF, CARHSP1, CASZ1, CBFA2T2, CBFA2T3, CBFB, CBL, CBLL2, CBX2, CC2D1A, CDKN2A, CDX1, CDX2, CDX4, CEBPA, CEBPB, CEBPD, CEBPE, CEBPG, CEBPZ, CERS2, CERS3, CERS4, CERS5, CERS6, CGGBP1, CHAMP1, CHD5, CIC, CITED1, CITED2, CIZ1, CLOCK, CNBP, CNOT7, CNOT8, CREB1, CREB3, CREB3L1, CREB3L2, CREB3L3, CREB3L4, CREB5, CREBBP, CREBL2, CREBRF, CREBZF, CREM, CRTC2, CRX, CSRNP1, CSRNP2, CSRNP3, CTBP1, CTBP2, CTCF, CTCFL, CTNNB1, CUX1, CUX2, CXXC1, DBP, DBX1, DBX2, DDIT3, DENND4A, DLX1, DLX2, DLX3, DLX4, DLX5, DLX6, DMAP1, DMBX1, DMRT1, DMRT2, DMRT3, DMRTA1, DMRTA2, DMRTB1, DMRTC1B, DMRTC2, DMTF1, DNLZ, DNMT3A, DNMT3B, DPRX, DRAP1, DRGX, DUX3, DUX5, DUXA, DZIP3, E2F1, E2F2, E2F3, E2F4, E2F5, E2F6, E2F7, E2F8, E4F1, EBF1, EBF2, EBF3, EBF4, ECSIT, EDF1, EGR1, EGR2, EGR3, EGR4, EHF, ELF1, ELF2, ELF3, ELF4, ELF5, ELK1, ELK3, ELK4, EMX1, EMX2, EN1, EN2, ENO1, EOMES, EP300, EPAS1, ERF, ERG, ERV3-1, ESR1, ESR2, ESRRA, ESRRB, ESRRG, ESX1, ETS1, ETS2, ETV1, ETV2, ETV3, ETV3L, ETV4, ETV5, ETV6, ETV7, EVX1, EVX2, EWSR1, FBXW7, FERD3L, FEV, FEZF1, FEZF2, FIZ1, FLI1, FLYWCH1, FOS, FOSB, FOSL1, FOSL2, FOXA1, FOXA2, FOXA3, FOXB1, FOXB2, FOXC1, FOXC2, FOXD1, FOXD2, FOXD3, FOXD4, FOXD4L1, FOXD4L3, FOXD4L4, FOXD4L5, FOXD4L6, FOXE1, FOXE3, FOXF1, FOXF2, FOXG1, FOXH1, FOXI1, FOXI2, FOXI3, FOXJ1, FOXJ2, FOXJ3, FOXK1, FOXK2, FOXL1, FOXL2, FOXM1, FOXN1, FOXN2, FOXN3, FOXN4, FOXO1, FOXO3, FOXO4, FOXO6, FOXP1, FOXP2, FOXP3, FOXP4, FOXQ1, FOXR1, FOXR2, FOXS1, FUBP1, FUBP3, GABPA, GABPB1, GABPB2, GAS7, GATA1, GATA2, GATA3, GATA4, GATA5, GATA6, GATAD1, GATAD2A, GATAD2B, GBX1, GBX2, GCFC2, GCM1, GCM2, GFI1, GFI1B, GLI1, GLI2, GLI3, GLIS1, GLIS2, GLIS3, GLMP, GMEB1, GON4L, GPBP1, GPBP1L1, GRHL1, GRHL2, GRHL3, GSC, GSC2, GSX1, GSX2, GTF2H2, GTF2H3, GTF2H4, GTF2I, GTF2IRD1, GTF2IRD2, GTF2IRD2B, GZF1, HAND1, HAND2, HBP1, HCFC1, HCLS1, HDAC1, HDAC2, HDGF, HDX, HELT, HELZ, HES1, HES2, HES3, HES4, HES5, HES6, HES7, HESX1, HEY1, HEY2, HEYL, HHEX, HIC1, HIC2, HIF1A, HIF3A, HINFP, HIRA, HIVEP1, HIVEP2, HIVEP3, HLF, HLTF, HLX, HMBOX1, HMG20A, HMG20B, HMGA1, HMGA2, HMGB1, HMGB2, HMGN5, HMX1, HMX2, HMX3, HNF1A, HNF1B, HNF4A, HNF4G, HNRNPAB, HOMEZ, HOPX, HOXA1, HOXA10, HOXA11, HOXA13, HOXA2, HOXA3, HOXA4, HOXA5, HOXA6, HOXA7, HOXA9, HOXB1, HOXB13, HOXB2, HOXB3, HOXB4, HOXB5, HOXB6, HOXB7, HOXB8, HOXB9, HOXC10, HOXC11, HOXC12, HOXC13, HOXC4, HOXC5, HOXC6, HOXC8, HOXC9, HOXD1, HOXD10, HOXD11, HOXD12, HOXD13, HOXD3, HOXD4, HOXD8, HOXD9, HR, HSF1, HSF2, HSF4, HSF5, HSFX1, HSFX2, HSFY1, HSFY2, ID1, ID3, IFI16, IFT57, IKZF1, IKZF2, IKZF3, IKZF4, IKZF5, ILF2, ILF3, INSM1, INSM2, IRF1, IRF2, IRF3, IRF4, IRF5, IRF6, IRF7, IRF8, IRF9, IRX1, IRX2, IRX3, IRX4, IRX5, IRX6, ISL1, ISL2, ISX, JARID2, JAZF1, JDP2, JUN, JUNB, JUND, KAT7, KCNH8, KDM1A, KDM3A, KDM5A, KDM5B, KDM5C, KLF1, KLF10, KLF11, KLF12, KLF13, KLF14, KLF15, KLF16, KLF17, KLF2, KLF3, KLF4, KLF5, KLF6, KLF7, KLF8, KLF9, KMT2A, KRABD4, KRABD5, L3MBTL1, L3MBTL4, LBX1, LBX2, LCOR, LEF1, LEUTX, LHX1, LHX2, LHX3, LHX4, LHX5, LHX6, LHX8, LHX9, LITAF, LMO1, LMO2, LMO4, LMX1A, LMX1B, LYL1, LZTFL1, LZTR1, LZTS1, MAEL, MAF, MAFA, MAFB, MAFF, MAFG, MAFK, MAPK8IP1, MAX, MAZ, MBD1, MECOM, MECP2, MED1, MEF2A, MEF2B, MEF2C, MEF2D, MEIS1, MEIS2, MEIS3, MEOX1, MEOX2, MESP1, MESP2, MGA, MIDEAS, MIER1, MIER2, MIER3, MITF, MIXL1, MKX, MLLT10, MLX, MLXIP, MLXIPL, MMP14, MNT, MNX1, MORC1, MORC2, MORC3, MORC4, MRPL28, MRRF, MRTFA, MRTFB, MSC, MSGN1, MSL3, MSRB2, MSS51, MSX1, MSX2, MTA1, MTA2, MTA3, MTF1, MTF2, MXD1, MXD3, MXD4, MYB, MYBL1, MYBL2, MYC, MYCL, MYCN, MYF5, MYF6, MYNN, MYOD1, MYOG, MYPOP, MYRF, MYRFL, MYT1, MYT1L, MZF1, NANOG, NANOGNB, NAT14, NCOR1, NEUROD1, NEUROD2, NEUROD6, NEUROG1, NEUROG2, NEUROG3, NFAT5, NFATC1, NFATC2, NFATC3, NFATC4, NFE2, NFE2L1, NFE2L2, NFE2L3, NFIA, NFIB, NFIC, NFIL3, NFIX, NFKB1, NFKB2, NFRKB, NFX1, NFXL1, NFYA, NFYB, NFYC, NHLH1, NHLH2, NKRF, NKX1-2, NKX2-1, NKX2-2, NKX2-3, NKX2-4, NKX2-5, NKX2-6, NKX2-8, NKX3-1, NKX3-2, NKX6-1, NKX6-2, NKX6-3, NME1-NME2, NME2, NOAZFP, NOBOX, NOCT, NOLC1, NOTCH1, NOTCH2, NOTCH2NLA, NOTCH3, NOTCH4, NOTO, NPAS1, NPAS2, NPAS3, NPAS4, NPAT, NR0B1, NR0B2, NR1D1, NR1D2, NR1H2, NR1H3, NR1H4, NR1I2, NR1I3, NR2C1, NR2C2, NR2E1, NR2E3, NR2F1, NR2F2, NR2F6, NR3C1, NR3C2, NR4A1, NR4A2, NR4A3, NR5A1, NR5A2, NR6A1, NRF1, NRK, NRL, NSD2, OLIG1, OLIG2, OLIG3, ONECUT1, ONECUT2, ONECUT3, OTP, OTX1, OTX2, OVOL1, OVOL2, OVOL3, PA2G4, PATZ1, PAX1, PAX2, PAX3, PAX4, PAX5, PAX6, PAX7, PAX8, PAX9, PAXBP1, PBX1, PBX2, PBX3, PBX4, PCGF2, PCGF6, PDX1, PEG3, PFDN1, PGBD1, PGR, PHB1, PHF1, PHF2, PHF20, PHF21A, PHF5A, PHOX2A, PHOX2B, PHTF1, PHTF2, PITX1, PITX2, PITX3, PKNOX1, PKNOX2, PLAG1, PLAGL1, PLAGL2, PML, POU1F1, POU2F1, POU2F2, POU2F3, POU3F1, POU3F2, POU3F3, POU3F4, POU4F1, POU4F2, POU4F3, POU5F1, POU5F1B, POU5F2, POU6F1, POU6F2, PPARA, PPARD, PPARG, PRDM1, PRDM10, PRDM12, PRDM13, PRDM14, PRDM15, PRDM16, PRDM2, PRDM4, PRDM5, PRDM8, PREB, PRKDC, PROP1, PROX1, PRRX1, PRRX2, PSMC3IP, PTF1A, PTTG1, PURA, PURB, RARA, RARB, RARG, RAX, RAX2, RB1, RBAK, RBCK1, RBL1, RBL2, RBPJ, RBPJL, RBSN, RC3H1, RC3H2, RCAN1, RCHY1, RCOR2, REL, RELA, RELB, RERE, REST, REXO4, RFX1, RFX2, RFX3, RFX4, RFX5, RFX6, RFX7, RFXANK, RFXAP, RHOXF1, RHOXF2, RHOXF2B, RLF, RNF141, RNF4, RNF6, RORA, RORB, RORC, RPL7, RREB1, RRN3, RTL3, RTL4, RUNX1, RUNX1T1, RUNX2, RUNX3, RXRA, RXRB, RXRG, SALL1, SALL2, SALL4, SARNP, SATB1, SATB2, SCAND1, SCAND3, SCMH1, SCML1, SCML2, SCML4, SCRT1, SCRT2, SCX, SCYL1, SEBOX, SHOX, SHOX2, SIM1, SIM2, SIN3A, SIX1, SIX2, SIX3, SIX4, SIX5, SIX6, SLC26A3, SLC2A4RG, SLC30A9, SMAD1, SMAD2, SMAD3, SMAD4, SMAD5, SMAD6, SMAD7, SMAD9, SMARCA4, SNAI1, SNAI2, SNAI3, SNAPC2, SNAPC4, SNAPC5, SOHLH1, SOHLH2, SOX1, SOX10, SOX11, SOX12, SOX13, SOX14, SOX15, SOX17, SOX18, SOX2, SOX21, SOX3, SOX30, SOX4, SOX5, SOX6, SOX7, SOX8, SOX9, SP1, SP100, SP140, SP2, SP3, SP4, SP5, SP6, SP7, SP8, SPDEF, SPEN, SPI1, SPIB, SPIC, SPZ1, SREBF1, SREBF2, SRF, SRY, ST18, STAT1, STAT2, STAT3, STAT4, STAT5A, STAT5B, STAT6, STRN3, SUPT4H1, SUPT6H, TADA2A, TADA3, TAF10, TAF12, TAF13, TAF1B, TAF1D, TAF2, TAF4, TAF4B, TAF5, TAF5L, TAF6, TAF7, TAF9, TAF9B, TAL1, TAL2, TARDBP, TBL1X, TBL1XR1, TBP, TBPL2, TBR1, TBX1, TBX10, TBX15, TBX18, TBX19, TBX2, TBX20, TBX21, TBX22, TBX3, TBX4, TBX5, TBX6, TBXT, TCEAL1, TCEANC2, TCF12, TCF15, TCF19, TCF20, TCF21, TCF23, TCF25, TCF3, TCF4, TCF7, TCF7L1, TCF7L2, TCFL5, TEAD1, TEAD2, TEAD3, TEAD4, TEF, TFAM, TFAP2A, TFAP2B, TFAP2C, TFAP2D, TFAP2E, TFAP4, TFCP2, TFCP2L1, TFDP1, TFDP2, TFDP3, TFE3, TFEB, TFEC, TFIP11, TGIF1, TGIF2, TGIF2LX, TGIF2LY, THAP1, THAP11, THAP7, THOC1, THRA, THRB, TLX1, TLX2, TLX3, TMEM229A, TOP2A, TOP2B, TOX2, TP53, TP63, TP73, TPRX1, TRAFD1, TRERF1, TRIM16, TRIM22, TRIM25, TRIM27, TRIM28, TRIM29, TRPS1, TSC22D1, TSC22D2, TSC22D3, TSC22D4, TSHZ1, TSHZ2, TSHZ3, TSLIG1, TULP4, TUT4, TUT7, TWIST1, TWIST2, UBN1, UBP1, UHRF1, UNCX, USF1, USF2, UTF1, VAV1, VAX1, VAX2, VDR, VENTX, VEZF1, VPS72, VSX1, VSX2, WIZ, WNT5A, WT1, XBP1, YBX1, YBX2, YBX3, YEATS4, YY1, YY2, ZBBX, ZBED1, ZBED2, ZBED3, ZBED4, ZBTB1, ZBTB10, ZBTB11, ZBTB12, ZBTB14, ZBTB16, ZBTB17, ZBTB18, ZBTB2, ZBTB20, ZBTB21, ZBTB22, ZBTB24, ZBTB25, ZBTB26, ZBTB3, ZBTB32, ZBTB33, ZBTB34, ZBTB35, ZBTB37, ZBTB38, ZBTB39, ZBTB4, ZBTB40, ZBTB41, ZBTB43, ZBTB44, ZBTB45, ZBTB46, ZBTB47, ZBTB48, ZBTB49, ZBTB5, ZBTB6, ZBTB7A, ZBTB7B, ZBTB7C, ZBTB8A, ZBTB9, ZC3H10, ZC3H11A, ZC3H12A, ZC3H12B, ZC3H12C, ZC3H12D, ZC3H13, ZC3H14, ZC3H15, ZC3H18, ZC3H3, ZC3H4, ZC3H6, ZC3H7A, ZC3H7B, ZC3H8, ZC3HAV1, ZC3HAV1L, ZC3HC1, ZC4H2, ZCCHC10, ZCCHC12, ZCCHC13, ZCCHC14, ZCCHC17, ZCCHC2, ZCCHC24, ZCCHC3, ZCCHC4, ZCCHC7, ZCCHC8, ZCCHC9, ZCRB1, ZCWPW1, ZCWPW2, ZDBF2, ZDHHC1, ZDHHC11, ZDHHC11B, ZDHHC12, ZDHHC13, ZDHHC14, ZDHHC15, ZDHHC16, ZDHHC17, ZDHHC18, ZDHHC19, ZDHHC2, ZDHHC20, ZDHHC21, ZDHHC22, ZDHHC23, ZDHHC24, ZDHHC3, ZDHHC4, ZDHHC5, ZDHHC6, ZDHHC7, ZDHHC8, ZDHHC9, ZEB1, ZEB2, ZFAND1, ZFAND2A, ZFAND2B, ZFAND3, ZFAND5, ZFAND6, ZFAT, ZFC3H1, ZFHX2, ZFHX3, ZFHX4, ZFP1, ZFP14, ZFP2, ZFP28, ZFP3, ZFP30, ZFP36, ZFP36L1, ZFP36L2, ZFP37, ZFP41, ZFP42, ZFP57, ZFP62, ZFP64, ZFP69, ZFP69B, ZFP82, ZFP90, ZFP91, ZFP92, ZFPL1, ZFPM1, ZFPM2, ZFR, ZFR2, ZFX, ZFY, ZFYVE1, ZFYVE16, ZFYVE19, ZFYVE21, ZFYVE26, ZFYVE27, ZFYVE28, ZFYVE9, ZGLP1, ZGPAT, ZHX1, ZHX2, ZHX3, ZIC1, ZIC2, ZIC3, ZIC5, ZIK1, ZIM2, ZIM3, ZKSCAN1, ZKSCAN2, ZKSCAN3, ZKSCAN4, ZKSCAN5, ZKSCAN7, ZKSCAN8, ZMAT1, ZMAT2, ZMAT3, ZMAT4, ZMAT5, ZMIZ1, ZMIZ2, ZMYM1, ZMYM2, ZMYM3, ZMYM4, ZMYM5, ZMYM6, ZMYND10, ZMYND11, ZMYND12, ZMYND15, ZMYND19, ZMYND8, ZNF10, ZNF100, ZNF101, ZNF106, ZNF107, ZNF112, ZNF114, ZNF117, ZNF12, ZNF121, ZNF124, ZNF132, ZNF133, ZNF134, ZNF135, ZNF136, ZNF138, ZNF14, ZNF140, ZNF141, ZNF142, ZNF146, ZNF148, ZNF154, ZNF155, ZNF157, ZNF16, ZNF160, ZNF165, ZNF169, ZNF17, ZNF174, ZNF175, ZNF177, ZNF18, ZNF180, ZNF181, ZNF182, ZNF184, ZNF185, ZNF189, ZNF19, ZNF195, ZNF197, ZNF2, ZNF20, ZNF200, ZNF202, ZNF205, ZNF207, ZNF208, ZNF211, ZNF212, ZNF213, ZNF214, ZNF215, ZNF217, ZNF219, ZNF22, ZNF221, ZNF222, ZNF223, ZNF224, ZNF225, ZNF226, ZNF227, ZNF229, ZNF23, ZNF230, ZNF232, ZNF233, ZNF234, ZNF235, ZNF236, ZNF239, ZNF24, ZNF248, ZNF25, ZNF250, ZNF251, ZNF253, ZNF254, ZNF256, ZNF257, ZNF26, ZNF260, ZNF263, ZNF264, ZNF266, ZNF267, ZNF268, ZNF273, ZNF274, ZNF275, ZNF276, ZNF277, ZNF28, ZNF280A, ZNF280B, ZNF280C, ZNF280D, ZNF281, ZNF282, ZNF283, ZNF284, ZNF285, ZNF286A, ZNF287, ZNF292, ZNF296, ZNF3, ZNF30, ZNF300, ZNF302, ZNF304, ZNF311, ZNF316, ZNF317, ZNF318, ZNF319, ZNF32, ZNF320, ZNF322, ZNF324, ZNF324B, ZNF326, ZNF329, ZNF331, ZNF333, ZNF334, ZNF335, ZNF337, ZNF33A, ZNF33B, ZNF34, ZNF341, ZNF343, ZNF346, ZNF347, ZNF35, ZNF350, ZNF354A, ZNF354B, ZNF354C, ZNF358, ZNF362, ZNF365, ZNF366, ZNF367, ZNF37A, ZNF382, ZNF383, ZNF384, ZNF385A, ZNF385B, ZNF385C, ZNF385D, ZNF391, ZNF394, ZNF395, ZNF396, ZNF397, ZNF398, ZNF404, ZNF407, ZNF408, ZNF41, ZNF410, ZNF414, ZNF415, ZNF416, ZNF417, ZNF418, ZNF419, ZNF420, ZNF423, ZNF425, ZNF426, ZNF428, ZNF429, ZNF43, ZNF430, ZNF431, ZNF432, ZNF433, ZNF436, ZNF438, ZNF439, ZNF44, ZNF440, ZNF441, ZNF442, ZNF443, ZNF444, ZNF445, ZNF446, ZNF449, ZNF45, ZNF451, ZNF454, ZNF460, ZNF461, ZNF462, ZNF467, ZNF468, ZNF469, ZNF470, ZNF471, ZNF473, ZNF474, ZNF479, ZNF48, ZNF480, ZNF483, ZNF484, ZNF485, ZNF486, ZNF488, ZNF490, ZNF491, ZNF492, ZNF493, ZNF496, ZNF497, ZNF500, ZNF501, ZNF502, ZNF503, ZNF506, ZNF507, ZNF510, ZNF511, ZNF512, ZNF512B, ZNF513, ZNF514, ZNF516, ZNF517, ZNF518A, ZNF518B, ZNF519, ZNF521, ZNF524, ZNF526, ZNF527, ZNF528, ZNF529, ZNF530, ZNF532, ZNF534, ZNF536, ZNF540, ZNF541, ZNF543, ZNF544, ZNF546, ZNF547, ZNF548, ZNF549, ZNF550, ZNF551, ZNF552, ZNF554, ZNF555, ZNF556, ZNF557, ZNF558, ZNF559, ZNF560, ZNF561, ZNF562, ZNF563, ZNF564, ZNF565, ZNF566, ZNF567, ZNF568, ZNF569, ZNF57, ZNF570, ZNF571, ZNF572, ZNF573, ZNF574, ZNF575, ZNF576, ZNF577, ZNF578, ZNF579, ZNF580, ZNF581, ZNF582, ZNF583, ZNF584, ZNF585A, ZNF585B, ZNF586, ZNF587, ZNF589, ZNF592, ZNF593, ZNF594, ZNF595, ZNF596, ZNF597, ZNF598, ZNF599, ZNF600, ZNF606, ZNF607, ZNF608, ZNF609, ZNF610, ZNF611, ZNF613, ZNF614, ZNF615, ZNF616, ZNF618, ZNF619, ZNF620, ZNF621, ZNF622, ZNF623, ZNF624, ZNF625, ZNF626, ZNF627, ZNF628, ZNF629, ZNF630, ZNF638, ZNF639, ZNF641, ZNF644, ZNF646, ZNF648, ZNF649, ZNF652, ZNF653, ZNF654, ZNF655, ZNF658, ZNF660, ZNF662, ZNF664, ZNF665, ZNF667, ZNF668, ZNF669, ZNF670, ZNF671, ZNF672, ZNF674, ZNF675, ZNF676, ZNF677, ZNF678, ZNF680, ZNF681, ZNF682, ZNF683, ZNF684, ZNF687, ZNF688, ZNF689, ZNF69, ZNF691, ZNF692, ZNF695, ZNF696, ZNF697, ZNF699, ZNF7, ZNF70, ZNF700, ZNF701, ZNF703, ZNF704, ZNF705A, ZNF705D, ZNF705G, ZNF706, ZNF707, ZNF708, ZNF709, ZNF71, ZNF710, ZNF711, ZNF713, ZNF714, ZNF716, ZNF717, ZNF718, ZNF721, ZNF726, ZNF727, ZNF728, ZNF730, ZNF732, ZNF735, ZNF737, ZNF74, ZNF740, ZNF746, ZNF747, ZNF749, ZNF750, ZNF75A, ZNF75D, ZNF76, ZNF761, ZNF763, ZNF764, ZNF765, ZNF766, ZNF768, ZNF77, ZNF770, ZNF771, ZNF772, ZNF773, ZNF774, ZNF775, ZNF776, ZNF777, ZNF778, ZNF780A, ZNF780B, ZNF782, ZNF784, ZNF785, ZNF786, ZNF787, ZNF789, ZNF79, ZNF790, ZNF791, ZNF792, ZNF793, ZNF799, ZNF8, ZNF80, ZNF800, ZNF804A, ZNF804B, ZNF805, ZNF808, ZNF81, ZNF813, ZNF816, ZNF821, ZNF823, ZNF827, ZNF829, ZNF83, ZNF830, ZNF831, ZNF835, ZNF836, ZNF837, ZNF839, ZNF84, ZNF841, ZNF843, ZNF844, ZNF845, ZNF846, ZNF85, ZNF852, ZNF853, ZNF860, ZNF862, ZNF875, ZNF90, ZNF91, ZNF92, ZNF93, ZNF98, ZNF99, ZNFX1, ZNHIT1, ZNHIT2, ZNHIT3, ZNHIT6, ZPR1, ZRANB1, ZRANB2, ZRANB3, ZRSR2, ZSCAN1, ZSCAN10, ZSCAN12, ZSCAN16, ZSCAN18, ZSCAN2, ZSCAN20, ZSCAN21, ZSCAN22, ZSCAN23, ZSCAN25, ZSCAN26, ZSCAN29, ZSCAN30, ZSCAN31, ZSCAN32, ZSCAN4, ZSCAN5A, ZSCAN5B, ZSCAN9, ZSWIM1, ZSWIM2, ZSWIM3, ZSWIM4, ZSWIM5, ZSWIM6, ZSWIM7, ZUP1, ZXDA, ZXDB, ZXDC, ZZEF1, ZZZ3

Column: 41588_2026_2714_MOESM3_ESM.xlsx-ST5_GeneSetsXenium-Unnamed_1
Genes (27): AGR3, AMBP, APCS, C19orf33, C1S, CELA3A, CFB, CFTR, CLPS, CLU, CPB1, CRP, CTSC, FGG, FXYD2, GC, GLIPR1, LGALS7, PLA2G1B, PNLIPRP1, PWWP3B, REG1A, REG3A, SCGB3A1, SCTR, THBS2, VTN

Column: 41588_2026_2714_MOESM3_ESM.xlsx-ST5_GeneSetsXenium-Unnamed_2
Genes (21): AGR2, AGR3, C19orf33, CEACAM6, CLDN18, CTSE, ELF3, GLS, KRT8, MSLN, MUC1, NQO1, OCIAD2, RAB25, S100A14, S100A6, S100P, SPTBN1, TSPAN1, TSPAN3, VSIG2

Column: 41588_2026_2714_MOESM3_ESM.xlsx-ST5_GeneSetsXenium-Unnamed_3
Genes (21): CD37, CD53, CMTM3, CORO1A, DSE, EMP3, GLIPR1, GMFG, LAPTM5, LGALS1, LIMD2, LSP1, MOS, MSN, NAP1L1, PLAU, RAB31, SAMHD1, SRGN, TGFBI, VIM

Column: 41588_2026_2714_MOESM3_ESM.xlsx-ST5_GeneSetsXenium-Unnamed_4
Genes (20): ANXA5, ARPC2, BANF1, C1QBP, CACYBP, CCT6A, COX20, EIF4H, HNRNPU, HSPA8, HSPD1, LDHA, LYPLA1, PKM, PSMB2, RANBP1, SRSF2, SSBP1, TUBB, YWHAQ

Column: 41588_2026_2714_MOESM3_ESM.xlsx-ST5_GeneSetsXenium-Unnamed_5
Genes (20): ANTXR1, CDH11, CFB, CLU, COL12A1, COL14A1, CTHRC1, CXADR, FXYD6, INHBA, ITGB5, LBP, LGALS7, LOXL2, NBL1, NHERF1, PTX3, SDC1, SLPI, THBS2

Column: 41588_2026_2714_MOESM3_ESM.xlsx-ST17_InVivoCRISPR-Unnamed_0
Genes (9): CAPN15, GRHL2, HNF1A, KLF3, KLF5, SOX9, TCF7L2, ZBTB7A, ZNF706

Column: 41588_2026_2714_MOESM3_ESM.xlsx-ST17_InVivoCRISPR-Unnamed_3
Genes (29): AEBP1, BACH2, BCL6B, BPTF, FOXK1, GAS7, HELZ, MEF2C, NFYB, PGBD1, PRKDC, RC3H2, SALL2, TAF9B, WT1, ZC3H6, ZEB1, ZFP1, ZHX1, ZMAT3, ZNF329, ZNF333, ZNF385D, ZNF449, ZNF454, ZNF516, ZNF521, ZNF567, ZNF654

Column: 41588_2026_2714_MOESM3_ESM.xlsx-ST21_in_vivo_CRISPRko-GENE
Genes (99): AEBP1, ATF2, ATP6V1A, BACH2, BCL3, BCL6B, BNC2, BPTF, BUB3, CAPN15, CDK1, CDX2, CEBPA, CEBPG, CIC, CLOCK, CREBRF, E2F3, FOXK1, FOXQ1, GABPB1, GAS7, GATA6, GRHL2, HELZ, HES1, HIVEP2, HNF1A, IRX5, JUND, KLF3, KLF5, MAFB, MEF2C, MYBL1, NFYB, NOTCH4, NPAS1, NR2F6, NR3C2, ONECUT2, ONECUT3, PGBD1, PLK1, POLR2L, POU2F3, POU6F1, PPARG, PRDM5, PRKDC, RC3H2, RPA3, SALL2, SOX12, SOX13, SOX9, TAF9B, TAL1, TCF7L2, TFAP4, WT1, ZBTB18, ZBTB7A, ZC3H6, ZDBF2, ZDHHC17, ZEB1, ZEB2, ZFHX4, ZFP1, ZHX1, ZKSCAN1, ZMAT3, ZNF329, ZNF333, ZNF382, ZNF385D, ZNF396, ZNF423, ZNF426, ZNF449, ZNF454, ZNF468, ZNF516, ZNF521, ZNF527, ZNF548, ZNF564, ZNF566, ZNF567, ZNF615, ZNF654, ZNF70, ZNF706, ZNF71, ZNF827, ZNF853, ZRANB3, ZSCAN23

Column: 41588_2026_2714_MOESM3_ESM.xlsx-ST22_Most_conserved_Lineage-Regulator
Genes (32): BCL3, CAPN15, CDX2, CEBPA, CEBPG, FOXQ1, GATA6, GRHL2, HES1, HNF1A, IRX5, JUND, KLF3, KLF5, NPAS1, NR2F6, NR3C2, ONECUT2, ONECUT3, POU2F3, PPARG, SOX13, SOX9, TCF7L2, TFAP4, ZBTB18, ZBTB7A, ZKSCAN1, ZNF396, ZNF468, ZNF564, ZNF706

Column: 41588_2026_2714_MOESM3_ESM.xlsx-ST23_Most_conserved_Morpho-Regulator
Genes (61): AEBP1, ATF2, BACH2, BCL6B, BNC2, BPTF, CIC, CLOCK, CREBRF, E2F3, FOXK1, GABPB1, GAS7, HELZ, HIVEP2, MAFB, MEF2C, MYBL1, NFYB, NOTCH4, PGBD1, POU6F1, PRDM5, PRKDC, RC3H2, SALL2, SOX12, TAF9B, TAL1, WT1, ZC3H6, ZDBF2, ZDHHC17, ZEB1, ZEB2, ZFHX4, ZFP1, ZHX1, ZMAT3, ZNF329, ZNF333, ZNF382, ZNF385D, ZNF423, ZNF426, ZNF449, ZNF454, ZNF516, ZNF521, ZNF527, ZNF548, ZNF566, ZNF567, ZNF615, ZNF654, ZNF70, ZNF71, ZNF827, ZNF853, ZRANB3, ZSCAN23
